Gene lists read by software from the paper's tables and supplementary files (Rummagene). Names were converted to human gene symbols, whatever the organism studied; row order is not kept.

Genes (5): KLHDC2 PEX1 RBM43 SIRT1 THRAP3
Column: medscimonit-26-e921692.nxml--Gene_symbol
Caption: 1 significant cluster consisting of 5 genes for the DEG co-expression network (Figure 5B, **Table 3**)  Crucial genes detected by MCODESIRT1THRAP3RBM43KLHDC2PEX1

Paper: PMC7085238
